Gene lists read by software from the paper's tables and supplementary files (Rummagene). Names were converted to human gene symbols, whatever the organism studied; row order is not kept.

Genes (41): ABCD1 ADGRG1 CDK19 CDKL5 DCX DHFR DNM1L FBXO11 GNAO1 GNAQ GRIN1 GRIN2A GRIN2B IQSEC2 KCNQ2 KCNT1 KCNT2 KDM1A MECP2 NEB NPC1 NPRL3 PAFAH1B1 PCDH19 PIGV SCN1A SCN2A SHANK3 SLC35A2 SLC6A1 SLC6A3 SLC6A8 SMC1A STX1B STXBP1 SYNCRIP SYNGAP1 TSC2 TSEN54 TTBK2 WWOX
Column: EPI4-8-360-s002.docx-0-Gene_name
Caption: genetic & structural (n = 37, 11.9%; eg, TSC, lissencephaly) etiology (Table 1, Tables **S1**)  Table S1  Click here for additional data file

Paper: PMC10235575
